Source: Rummagene, which extracts columns of genes from supplementary tables. Genes are given as human symbols even where the study used another organism, and not in the table's order.

Genes (7): CD244, FCGR2A, IFNAR1, KLRD1, KRAS, STAT3, TAP1
Column: 12885_2020_Article_7038.nxml--Gene
Caption: Tables 1 and **2**  Statistically significant fold-reductions in gene expression post-reovirus administration (n = 5 patients)48 hVEGFACXCR2GZMAITGAM

Paper: PMC7301987
